Paper: PMC7748316
Gene lists read by software from the paper's tables and supplementary files (Rummagene). Names were converted to human gene symbols, whatever the organism studied; row order is not kept.

Column: medi-99-e23768.nxml--Gene_symbol
Caption: considered to be statistically significant. According to this, various genes were extracted for the **4**  Target genes characteristics of 4 potential compoundsAKR1C3VCANCOL3A1SERHL2IGLL3PHBBLPLGUSBP11OMDMED1EIF2S3ACKR3RBM25ACTG2CNTNAP2DPP4DDIT4MAZARID1AACTR2SPP1
Genes (19): ACKR3 ACTG2 ACTR2 AKR1C3 ARID1A CNTNAP2 COL3A1 DDIT4 DPP4 EIF2S3 HBB LPL MAZ MED1 OMD RBM25 SERHL2 SPP1 VCAN
